Paper: PMC11529982
Source: Rummagene, which extracts columns of genes from supplementary tables. Genes are given as human symbols even where the study used another organism, and not in the table's order.

Column: jciinsight-9-182660-s250.pdf-3-gene
Genes (29): IFITM2, SGCD, MT-CO1, MT-ATP6, CD63, FCER1G, CCL4, ZFP36L1, RPLP1, IGF2R, IL32, CCL5, VIM, SNX9, HOPX, CCL3, MT-CYB, S100A10, MT-ND5, NCOR2, GOLGA8M, CD7, CD52, BNC2, LGALS1, KLRC1, MT-ND2, CASK, CD3E

Column: jciinsight-9-182660-s250.pdf-4-CD109
Genes (28): PTPRM, PITPNC1, ALOX5AP, RHOH, TTC39C, NR4A2, PZP, SYTL2, RORA, BACH2, GFOD1, NPC1, THEMIS, PTPN12, GAS7, SLA, LYST, FAM3C, CD247, A2M, ARHGAP26, CCNH, CADM1, PLCB1, GRAP2, ARID5B, SGCD, PDE3B

Column: jciinsight-9-182660-s250.pdf-5-KLRC1
Genes (29): LYST, S100A4, CXCR4, TNFRSF18, FCER1G, SH2D1B, RPL10, DSTN, B2M, TGFBR3, CTBP2, PRSS23, GIMAP7, PHACTR2, TMSB10, FGFBP2, ALOX5AP, KLRB1, KIR3DL2, RUNX2, PTPN12, GCNT1, PDE7B, CMC1, PDE3B, ATP10A, JAZF1, IL32, PPP1R9A

Column: jciinsight-9-182660-s250.pdf-6-THEMIS
Genes (30): CRTAM, TNFSF14, PITPNC1, HOPX, GOLGA8M, XCL1, CD3E, IL32, CCL4L2, NFKB1, TNF, ARID5B, XCL2, KLF2, GZMA, REL, NFKBIA, CCL3L1, TRIO, CD69, CCL3, CCL4, PLAAT4, ACTB, CRIP1, ZFP36L1, CASK, AOAH, CD7, NR4A2

Column: jciinsight-9-182660-s250.pdf-7-AF165147_1
Genes (26): ATP8A1, TC2N, EPHA4, APBA2, CD44, ITGA1, KIAA0825, IL7R, CAMK4, NEK7, GZMK, NELL2, UST, NCAM1, CASK, FAM107B, TCF7, INPP4B, ANK3, PDE3B, NIBAN1, GNAQ, AUTS2, SAMSN1, ZBTB20, EML4

Column: jciinsight-9-182660-s250.pdf-8-TRIO
Genes (26): CD69, NR4A2, NFKB1, CCL4L2, CCL4, RIN3, GAS7, CCL3L1, NIBAN1, SNX9, NFKBIA, RAB8B, EGR2, GABPB1, BNC2, RELB, CCL3, IKZF3, PHACTR2, SGCD, KLRC1, IGF2R, ZFP36L1, LINGO2, PTPN12, FCER1G

Column: jciinsight-9-182660-s250.pdf-9-LYST
Genes (31): XAF1, OAS1, IFIT1, TRIM22, IRF9, BNC2, PARP14, IFIT3, FAM3C, PRSS23, LY6E, STAT1, DLG2, ISG20, MX2, SLA, RSAD2, ISG15, PARP9, JAZF1, BACH2, GFOD1, EPSTI1, IFI6, EIF2AK2, PPP3CC, IGF2R, MTSS1, SAMD9L, HERC5, MX1

Column: jciinsight-9-182660-s250.pdf-10-APBA2
Genes (30): ASPM, SOS1, PDE3B, PRKCQ, CLSPN, STMN1, JAKMIP2, NSD2, PCNA, TOP2A, RRM2, KNL1, CENPF, ST8SIA6, NUSAP1, AOAH, THEMIS, SLFN12L, COMMD10, ZBTB20, H1-2, GRAP2, VTI1A, CCSER2, MKI67, PITPNC1, EPSTI1, EZH2, EML4, TC2N

Column: jciinsight-9-182660-s250.pdf-11-ATAD2
Genes (6): HMGB2, TUBB, H4C3, HMGN2, SMC4, TUBA1B

Column: jciinsight-9-182660-s251.xlsx-Fig_5-Unnamed_1
Genes (375): CCL3L1, EVA1C, DDX43, IRF1, TTN, TCF7, MT-ND4, CA11, HERC1, SETBP1, ISG15, PAG1, SLC15A4, TM4SF19, FAM169A, PHF21A, KLRD1, ASCL2, CADM1, RBFOX2, SOS1, RPTOR, IL7, CD81, IDS, MCU, FXYD5, ABHD3, CPQ, PIN4, DOCK5, S100A10, MT-ND5, HOPX, GGA1, PATL2, CCDC152, CELF2, SYTL2, KAT6A, HIPK2, ALOX5AP, TTC16, TMCC3, CLIC3, ARHGEF3, RFTN1, CAMK4, IL18RAP, ITPKB, TNRC6B, EFNA5, RPS29, CKLF, B4GALT5, PDE3B, ATF7IP, EIF3G, PTPRM, XCL1, MYO1F, TENT2, MT-CO1, ICOS, ADAM10, DNAJC5, ARHGAP10, ADAM28, SH3KBP1, CBLB, GFOD1, MDFIC, XPO4, XCL2, TBC1D2B, INPP4B, APOBEC3G, CES1, KIR2DL4, PIK3R5, GAS7, STK10, SH3BP5, PELI2, TANC2, FCHO2, TNFSF14, MXD4, ARPC5L, SPOCK2, SPRY2, GOLGA8M, KIAA0825, RPS19, SORL1, RELL1, GADD45B, NLRP1, TCF25, FBXO34, YPEL1, GNG2, TTC39C, CD7, PPDPF, SRPK2, ABHD2, KLRC1, CYB561, CD69, TSHZ3, CHST12, NR4A2, CRYBG1, BIN2, SH2D1B, PDE7A, ZFYVE28, TLE4, SH2D1A, RAD23B, GLRX, ZBTB44, CASP1, SLFN12L, MTSS1, IGF2R, CDC14A, CCDC141, MYO1D, KLRB1, ZFP36L1, TMEM181, GALM, ARL15, KDM7A, JAZF1, CRTAM, UVRAG, MYBL1, BICDL1, SACM1L, PLAC8, AAK1, GBP5, GK5, GTF3C1, ITK, CYTH1, APPL2, SFMBT2, HELZ, RAP2A, THEMIS2, GAPDH, FKBP11, PLXND1, CD6, KLF12, TGIF1, KLF3, ERMP1, RAP1B, TIGIT, ARHGAP26, FOXK2, PSTPIP2, RASSF3, DBP, LBH, DPYD, NUAK1, PIK3R1, CASK, ARHGAP35, KIFC3, GIMAP7, BMAL1, FGL2, RNF213, CUL4A, STK17B, CD5, MBNL2, ATP8B4, PZP, SASH3, GPR174, PLCB1, KCNQ5, RBL2, MSN, TMEM71, SPG11, CCL4L2, SNTB1, SCML4, S100A4, ATP6AP2, S1PR5, EPB41, DAAM1, PRF1, CCDC88C, MT-CYB, TMEM263, PLEKHG1, PTMA, BCL11B, ESYT2, SLC38A1, MT-CO2, SAMSN1, DNAJB1, LGALS1, GZMM, ANKH, DUSP2, CHST11, TLE5, RIN3, PRR5L, GOLIM4, TNF, AGTPBP1, SLFN13, ZNF827, TSPAN14, SGCD, NPC1, REL, ST8SIA6, PLEKHA5, KLRF1, FOXO1, GZMA, ATXN7L1, KLF2, TFDP2, IFITM2, A1BG, CORO1B, LPIN2, CMC1, PTPN22, PLP2, PRKCH, GNAQ, ATP10A, CD8A, MAP3K3, ID2, ERN1, RUNX1, CCNH, TRAT1, FAM53B, IGFBP7, RASGEF1B, NFKBIA, TNFRSF9, ATP2B4, SLA2, USP28, CERK, RHOH, ZEB1, FBXL20, CHD7, KLRG1, GOLM1, RPSA, MCUB, MT-ND2, CCM2, PPM1L, GCNT1, KIR3DL2, BCL9L, CCL4, RALA, EVI2A, FRY, MED15, RFFL, SKAP2, HLA-DRB1, GABPB1, RRAS2, CD63, CRIP1, NKG7, AKR1C3, SSBP3, ZFAND3, CCSER2, MORF4L2, BHLHE40, PTPRJ, FASLG, FGD3, NFKB1, NEK7, PHACTR2, NCAM1, PIK3IP1, YWHAQ, EPDR1, ZBTB43, THEMIS, PRKCA, DYNLT1, CXCR3, CLEC2B, CRY1, ARID5B, EPHA4, IFITM1, ADARB2, ITGB2, MAF, BNC2, GNAL, RAB37, BMPR1A, ALPK2, ACSF3, EFHD2, MBP, PSMA1, SRGN, CXCR4, A2M, MGAT4A, SLC27A4, NCALD, DENND1B, CCL3, RPLP1, STEAP1B, TTC38, VIM, TRIO, GPD2, MAP3K5, MT-ND4L, HLA-DRA, LY6E, PREX1, FHAD1, CCL5, SMDT1, STRBP, CD247, PLEKHF1, IL21R, IL2RB, BACH2, SESTD1, SYNE2, SLC16A7, FGFBP2, TSTD1, MAPK1, HIVEP3, MT-ATP6, LRFN2, RORA, RPL39, AGO4, HPGD, RNF19A, IQGAP2, PRSS23, C1orf21

Column: jciinsight-9-182660-s251.xlsx-Fig_5-Unnamed_6
Genes (440): STK17B, AEBP2, SEPTIN9, COL5A3, APOBEC3G, PALLD, NIN, ATP6AP2, RAB8B, GNAQ, CXCR3, PIK3R5, VAV3, IL7, FAM107B, SLC17A5, S100A10, GCH1, GBP2, MT-ND5, MYLIP, XCL1, SLC2A4RG, CAMK4, ICOS, HIP1, BMERB1, NUGGC, NR4A2, SGCD, NFKBIA, ISG15, SSBP2, TPRG1, LYN, UBE2H, ESYT2, TFDP2, HEG1, HOPX, DOCK11, EPSTI1, MT-CO1, JUN, MAPRE2, ATXN1, CYTH3, BMAL1, CXCR4, TTC16, UTRN, BCL2, PGAP1, RHOH, ITM2B, IFNLR1, LAPTM5, SLC15A4, MSN, S100A4, FBXO34, ADAMTS10, DIPK1A, TNFSF10, PIK3AP1, SEL1L3, HIPK2, SERPINB1, GIMAP7, DOCK5, ZBTB38, RABAC1, TUT7, ANXA1, PDE7B, CLDND1, TNFSF14, PTMS, CARD16, GPHN, ACTG1, MCUB, TXK, GAS7, TTC39C, FER, IL32, TOX, TBXAS1, CD7, ASXL2, UVRAG, HIVEP2, CKLF, SATB1, CD226, ITM2A, KIR2DL4, TNFRSF9, CORO1A, PPP1R9A, SYNJ2, CD8A, PRF1, PDE3B, PATL2, RASGEF1B, YES1, RNF213, TBCD, CAMK1D, RABGAP1L, PFKP, SLC22A15, HIF1A, MT-ATP6, LYST, TENM1, H2AZ1, THEMIS2, INPP4B, GOLM1, CADM1, TBL1XR1, IL15, PIN4, BNC2, ATL1, ACTB, NEK7, RAB7A, ARL8B, HDDC2, JARID2, TTC38, APBA2, BCR, EDARADD, CASK, MEX3C, PLEK, PPP1R14B, MTSS1, ST6GAL1, CD63, MVB12B, ADAM28, PCED1B, EML4, KLRF1, HERPUD2, SDCBP, MYO3B, RGS1, SNX18, SLC35D4, LY6E, TMEM117, RAP1GAP2, CCL5, P2RY8, THEMIS, DYNC2H1, ECHDC2, NUAK1, PHACTR2, NLRC5, CBLB, PECAM1, NIBAN1, NFATC3, S100A11, USP24, PHF21A, RPL12, GNPTAB, STK17A, CHD7, SBF2, PTPRM, SH3BGRL3, RUNX2, CTBP2, PITPNC1, KIR2DL1, PTPN12, KLRC3, QKI, NCAM1, PDE4B, IFITM2, P2RY10, CCL4, HLA-DRB1, NCOA3, VIM, FNIP1, ZEB2, PRDM1, PDCD4, DYRK1A, CLEC2B, PRKCQ, TCF7, MCTP2, MPP7, GFOD1, MX1, TNRC6B, MT-ND2, PCSK5, HDGFL3, ARHGAP26, SLF1, ZNF79, AGTPBP1, NUCLEOLIN, BHLHE40, CALR, BLTP3B, LITAF, KIR3DL2, MXRA7, CD44, DGKH, MDFIC, SRPK2, FUT8, SYNE2, KIFC3, ADAT2, SYK, CREBRF, MYO1D, LATS2, FRY, CRY1, TESPA1, LAT2, CYTH1, RIN3, IFI16, ZNF827, TIMP1, TGFBR3, DGKD, RORB, MYBL1, ATP1B3, TRAT1, GTF3C1, CD3E, HIVEP1, PITPNM2, EPB41, HMGB2, GZMM, LBH, JAZF1, CHST11, TSTD1, TMSB4X, CD109, LMO4, KLRC2, ADCY9, AUTS2, CD96, AFAP1L2, FAM53B, ZFP36L1, CRTAM, FBXO32, ARL15, AFF1, TSPAN14, PSME4, SH2D1A, GPR174, CD81, KLRC1, CLEC2D, RELB, CD52, ZFAND3, RORA, WWOX, IL18RAP, PLCXD2, KRT10, ATP8A1, MEF2C, OASL, GLIPR2, FCRL3, NCOA7, FCER1G, GABPB1, SLC38A1, SQSTM1, NLRC3, STAT3, SNX9, ADGRG5, HLA-C, ANKRD28, SREBF2, GRAMD1B, HCST, HIVEP3, PRKCH, TNFRSF18, ITGB2, ARHGAP10, PTPRA, RNF19A, DPYD, DNAJC1, MX2, GPD2, CATSPERB, KIAA0825, MAP3K3, SLA, RASA3, ESD, RIPOR2, PLD1, LGALS1, LY9, PCGF5, GGA1, SKIL, DSTN, THOC1, LDLRAD4, FBXO11, FCMR, MT-CYB, GPR171, YPEL1, BATF, TRIO, GSAP, GRAP2, TMEM181, CDC14B, TGFBR1, TAF7, CELF2, PDGFD, ANTXR2, SLC4A7, XCL2, OSBPL3, CERS6, PPM1L, INPP5F, SMAD3, EIF4G3, ARID5B, GOLGA8M, IER2, LDHA, ATXN7L1, AOAH, ITPKB, CCL3, MAPK14, FGFBP2, CCND2, CD38, ASCL2, TG, ABCB1, SPTAN1, LYAR, WWC3, PRSS23, PTGER4, FOXN2, GNAL, SAMSN1, STOM, NFAT5, LAG3, SOD1, PPP3CC, PDE4D, CYB561, CX3CR1, FAM117A, SEPTIN6, RAD23B, FYB1, NLRP1, NCOR2, CMC1, CCND3, MAP3K5, ATP10A, IKZF3, PTPRJ, IGF2R, SERPINB9, OSBPL5, ZFYVE28, TC2N, CRYBG1, S1PR5, CA11, SPATA13, OAZ1, GAB3, STAT5B, TCF4, FYN, FAM3C, MSI2, CYRIA, BACH2, ZBTB44, TENT5A, MT1F, TRERF1, SLC4A4, ID2, MPHOSPH9, ADGRG1, CCL4L2, SETBP1, DENND3, SPOCK2, GCNT1, ADD3, PYHIN1, PRKN, UBE2F, ADAM10, HAVCR2
